Paper: PMC3024318
Gene lists read by software from the paper's tables and supplementary files (Rummagene). Names were converted to human gene symbols, whatever the organism studied; row order is not kept.

Column: pone.0014562.s002.docx-0-Gene_Symbol
Caption: The top 15 NPC genes within the linkage region were chosen from PubMed references (**Table S2**)  Candidate genes located in “hot spots” identified by meta-analysis (6p21.2-p23).(0.01 MB DOCX)  Click here for additional data file
Genes (15): DCDC2, HIVEP1, LY86, TFAP2A, ALDH5A1, MAK, TMEM14C, F13A1, EDN1, CAP2, SLC35B3, RIOK1, ATXN1, RREB1, GCNT2
